Paper: PMC3412937
Source: Rummagene, which extracts columns of genes from supplementary tables. Genes are given as human symbols even where the study used another organism, and not in the table's order.

Column: v1.xml-Table_4-Mucin
Genes (5): MUC1, MUC16, MUC4, MUC5AC, MUC5B
